Paper: PMC5736872 (part 1 of 5)
Gene lists read by software from the paper's tables and supplementary files (Rummagene). Names were converted to human gene symbols, whatever the organism studied; row order is not kept.

Column: Table3.XLS-Dif_Gene_HanBBvsHanPP-GeneID
Caption: Han BB vs. Dorset and the Han BB vs. Han ++ pairwise groups (Tables S1–**S3**)  Click here for additional data file
Genes (1628): A4GALT, AAMDC, AAMP, AASS, ABCB11, ABCB4, ABHD12, ABHD2, ABI3, ABRACL, ACAN, ACOD1, ACOT8, ACP5, ACRBP, ACSBG1, ACSL3, ACSL6, ACTC1, ACVR2A, ADA, ADA2, ADAD1, ADAM12, ADAM19, ADAM22, ADAM23, ADAM28, ADAMDEC1, ADAMTS14, ADAMTS19, ADAMTS20, ADAMTSL5, ADAP2, ADCY7, ADGRD1, ADGRE1, ADGRV1, ADIPOQ, ADIPOR2, ADM5, ADORA3, ADRA1A, AFF3, AGAP2, AGPAT3, AGTPBP1, AGTR2, AGTRAP, AIF1, AK8, AKAP5, AKAP6, AKNA, AKR1C3, ALDH3B1, ALKBH6, ALMS1, ALOX12B, ALOX5AP, ALPL, ALX1, AMBRA1, AMDHD2, AMIGO2, AMMECR1, AMN, AMPH, ANGPT2, ANGPTL1, ANGPTL4, ANKMY1, ANKRD1, ANKRD34A, ANKS4B, AOAH, AP1S1, AP2S1, APOBR, AQP11, AQP7, AQP8, AQP9, AR, ARF3, ARHGAP15, ARHGAP22, ARHGAP25, ARHGAP30, ARHGAP45, ARHGAP9, ARHGDIA, ARHGDIB, ARHGEF18, ARHGEF26, ARID5A, ARL11, ARL14EPL, ARL2, ARL4C, ARL4D, ARPC1B, ARPC3, ARRB1, ARSA, ASB9, ASGR1, ASGR2, ASIC1, ASIP, ASPA, ASPHD1, ASPN, ASRGL1, ASS1, ASZ1, ATF3, ATF7IP2, ATOX1, ATP13A2, ATP13A4, ATP5MC2, ATP5ME, ATP5MK, ATP5PF, ATP6V0B, ATP6V1B1, ATP6V1B2, ATP6V1F, AVPI1, B3GALT1, B3GNT7, B3GNT8, B4GALNT3, BAD, BAK1, BASP1, BATF, BATF3, BAX, BAZ1A, BBOX1, BCAS1, BCL11A, BCL2L11, BCL2L14, BCL2L15, BCL6B, BDH1, BEST1, BFSP1, BFSP2, BHLHE41, BHMT, BIN2, BLNK, BLOC1S1, BLVRB, BMF, BMP7, BMX, BOLA1, BOLA2B, BORCS8, BPI, BRAT1, BRF1, BST1, BTC, BTG4, BTK, C1QA, C1QB, C1QC, C1QTNF1, C2CD4A, C3AR1, C5AR1, C5AR2, CACFD1, CACNA1G, CACNA1S, CACNA2D3, CADM1, CADM4, CADPS, CALCOCO1, CALY, CAP2, CAPG, CAPN3, CAPN8, CARD9, CARF, CARHSP1, CARMIL1, CAV2, CBLN4, CBX1, CCBE1, CCDC102B, CCDC12, CCDC121, CCDC150, CCDC152, CCDC158, CCDC160, CCDC167, CCDC80, CCDC88B, CCL14, CCL17, CCL2, CCL23, CCL27, CCL4, CCL5, CCN5, CCR2, CCR3, CCR5, CCR7, CCT6A, CD14, CD180, CD1A, CD2, CD244, CD247, CD300A, CD300E, CD300LG, CD37, CD3D, CD52, CD53, CD6, CD68, CD7, CD74, CD79A, CD83, CD84, CDA, CDCA3, CDH13, CDH19, CDH6, CDH9, CDHR5, CDKL1, CDKN1A, CDKN1C, CDO1, CDON, CDSN, CDYL2, CEBPA, CEBPD, CELA1, CENPH, CEP76, CFD, CFL1, CGREF1, CH25H, CHAT, CHCHD10, CHCHD5, CHGB, CHL1, CHODL, CHP2, CHRDL1, CHRNA2, CHRNA6, CHST11, CHST9, CIDEA, CIITA, CITED1, CLCNKA, CLDN15, CLDND2, CLEC10A, CLEC11A, CLEC1B, CLEC2B, CLEC4A, CLEC4D, CLEC4E, CLEC5A, CLEC6A, CLEC7A, CLIP4, CLSTN2, CLU, CMIP, CMKLR1, CMKLR2, CMTM3, CNDP2, CNGA3, CNKSR2, CNMD, CNR1, CNST, CNTN1, CNTNAP4, COCH, COL11A2, COL28A1, COL4A1, COL4A2, COL6A5, COL6A6, COL8A2, COMMD9, CORIN, CORO1A, CORO1B, CORO7, COTL1, COXFA4, CPA3, CPM, CPNE4, CPPED1, CR2, CRABP1, CRABP2, CRB2, CREB3L3, CREG1, CRISP2, CRISPLD1, CRLF1, CRY1, CRYAB, CRYBB1, CRYM, CSDC2, CSF1R, CSF2RA, CSF2RB, CSF3R, CSK, CST6, CSTB, CTHRC1, CTNNAL1, CTNNBIP1, CTRB1, CTSA, CTSB, CTSC, CTSH, CTSS, CTSW, CXCL11, CXCL13, CXCL8, CXCL9, CXCR3, CXCR4, CYB561, CYBB, CYP11A1, CYSTM1, CYTH1, CYTH4, CYTIP, CYTL1, DAPP1, DAZL, DBT, DCAKD, DCDC1, DCHS2, DCLK2, DCSTAMP, DDA1, DENND1C, DENND2D, DEPDC7, DGKG, DGKI, DGKK, DHRS9, DHX34, DIO3, DKKL1, DMRT2, DNAH3, DNAJB5, DNAJC6, DNAL4, DNASE1, DNASE2, DOCK2, DOK2, DOK3, DPCD, DPEP1, DPM2, DPM3, DRC11, DSC2, DSE, DSEL, DSG2, DTX4, DUSP2, DUSP4, DYNC2I2, DYNLRB1, DYNLRB2, DYRK1B, DZANK1, E2F6, EAF1, EBF2, EBI3, ECEL1, ECM1, ECM2, EDIL3, EDNRA, EFEMP1, EFHC2, EFHD1, EFHD2, EFR3B, EGFL7, EGFL8, EGLN3, EGR1, EHBP1, EHD4, EIF4EBP1, ELAPOR1, ELF5, ELFN2, ELOVL5, EMC10, EMID1, EML1, EMX2, ENAM, ENDOD1, ENKUR, ENO4, ENSA, ENTPD1, ENTREP1, EPHA3, EPN1, EPOR, EPPK1, EPSTI1, EQTN, ERAP1, ERBB3, ERBB4, ERF, ERI2, ERICH6, ERLIN1, ESR1, ESRP1, ESRRA, ESRRG, ESS2, ETFB, ETV3, EVI2A, EVI2B, EYA4, F13A1, F2RL2, F5, FABP4, FABP5, FABP7, FADD, FADS3, FADS6, FAM110D, FAM169A, FAM171A2, FAM180B, FAM184A, FAM20A, FAM216B, FAM221B, FAM43B, FAM47E, FAM78A, FAT3, FATE1, FAU, FBN1, FBP1, FBXL19, FBXW10, FCER1A, FCER1G, FCER2, FCGR1A, FCGR2B, FCGR3A, FCGRT, FCRL1, FCRLA, FCRLB, FECH, FERMT2, FERMT3, FES, FGD2, FGD3, FGF1, FGF22, FGF7, FGL1, FGR, FHL5, FKBP5, FLT3, FLVCR2, FMN1, FMNL1, FMO2, FMOD, FOLR2, FOXO4, FOXO6, FOXRED2, FRG1, FRMD6, FRMD7, FRRS1L, FRY, FSCN1, FSTL5, FTH1, FTL, FTMT, FURIN, FXYD5, FYB1, FZD5, GAB1, GABRB1, GALNT6, GAPT, GARIN1B, GCG, GCNT7, GGN, GGT5, GID4, GIMAP6, GIPC1, GJA4, GJB7, GLA, GLI1, GLP1R, GLRB, GLRX, GM2A, GMFG, GMIP, GNA14, GNA15, GNB5, GNGT1, GOPC, GPC1, GPN1, GPNMB, GPR132, GPR139, GPR18, GPR20, GPR22, GPR35, GPR65, GPR84, GPRC5A, GPRIN3, GPSM2, GPX1, GRAP, GREB1, GREM1, GRIA4, GRID1, GRIK2, GRIN2D, GRIP2, GRM8, GRN, GSDMD, GSTA1, GSTO2, GTSE1, GZMM, HAAO, HAVCR2, HCFC2, HCK, HCLS1, HCN1, HCN3, HCST, HDC, HEATR3, HEBP1, HECW2, HEPACAM, HEY1, HHIPL1, HIGD1B, HIGD2A, HINT2, HIPK2, HIPK3, HK2, HK3, HMCN2, HMGA1, HMGB3, HMGCR, HMGN5, HMOX1, HMOX2, HOXA4, HOXA5, HOXB5, HOXB6, HOXC4, HOXD10, HOXD11, HP, HPCA, HPGD, HPS6, HSD17B14, HSF4, HSF5, HSPA12A, HSPA4, HSPA6, HSPB8, HSPH1, HTRA1, HTRA3, IBSP, ICAM3, ICOSLG, IDI1, IDUA, IER5L, IFI30, IFI44, IFI6, IGF1, IGFBP1, IGLON5, IGSF10, IGSF6, IGSF9B, IHH, IKZF1, IL10, IL10RA, IL13RA2, IL17RA, IL17RB, IL1R2, IL1RN, IL2RG, IL6R, INHA, INO80E, INSIG1, INTS2, INTS6L, IRF5, IRF8, IRGQ, IRX3, ISL1, ISLR2, ITGA11, ITGA2, ITGA8, ITGAL, ITGAM, ITGAX, ITGB2, ITGB7, ITGBL1, ITLN2, ITPR1, IZUMO1, JAKMIP2, JAM2, JAML, JOSD2, JPH1, JPT1, JUNB, KANK1, KANK4, KBTBD6, KCNA2, KCNA5, KCNAB1, KCNAB2, KCND3, KCNE3, KCNJ14, KCNK12, KCNMA1, KCNQ1, KCNS2, KCNS3, KCNT1, KCTD10, KCTD12, KCTD17, KERA, KIAA0753, KIAA1755, KIF21B, KIRREL2, KLF13, KLF4, KLHL6, KLK7, KLRC2, KMO, KNG1, KRTCAP2, KRTDAP, KYNU, L1CAM, LAMA1, LAMA4, LAMC3, LAMP3, LAMP5, LAMTOR2, LAPTM4A, LAPTM5, LAT2, LBH, LCAT, LCN2, LCP1, LCP2, LDB3, LENG1, LEPR, LGALS3, LGALS9, LGI1, LGI4, LGMN, LHCGR, LHX6, LILRA6, LIMD2, LIPA, LIPG, LIPI, LIX1, LMTK3, LPAR5, LPCAT1, LPL, LPP, LRG1, LRRC25, LRRC34, LRRC36, LRRC3B, LRRC75A, LSM3, LSM7, LSP1, LST1, LXN, LY75, LY86, LY96, LYL1, LYN, LYNX1, LYPLA2, LYZ, LZTS1, MACC1, MACROD2, MAL2, MANEAL, MAP1LC3A, MAP2K7, MAP3K11, MAP4K1, MAP7, MAP9, MAS1, MASP2, MAT1A, MATN4, MBNL3, MC4R, MCRIP1, MCUB, MDGA1, MDGA2, MDK, MED25, MEDAG, MEGF10, MEOX1, MEOX2, MEPE, METTL24, MEX3A, MFAP5, MFSD12, MFSD2A, MGST1, MIA, MICOS10, MIDN, MILR1, MIS18A, MKX, MLIP, MMP11, MMP13, MMP14, MMP15, MMP9, MMRN1, MOCOS, MOXD1, MPC2, MPEG1, MPP7, MPST, MPV17L2, MPZ, MRC1, MREG, MRO, MRPL41, MRPL52, MRPL54, MRPS11, MRPS17, MRPS18A, MRTO4, MS4A7, MSLN, MSMB, MSR1, MSS51, MT-ATP8, MT-CO2, MT-CO3, MT-CYB, MT-ND3, MT-ND4L, MT1A, MT2A, MTHFD1L, MTMR7, MUC13, MUC6, MUSK, MUSTN1, MYB, MYBPC1, MYBPC2, MYH7B, MYLIP, MYO15A, MYO1F, MYO1G, MYRIP, NAA38, NAAA, NAALADL2, NABP1, NAIP, NALCN, NAPEPLD, NAPSA, NBEA, NBL1, NCF1, NCF2, NCF4, NCKAP1, NCKAP1L, NDST4, NDUFA13, NDUFA2, NDUFA3, NDUFA6, NDUFA7, NDUFB1, NDUFB11, NDUFB2, NDUFB3, NDUFB4, NDUFB7, NDUFS8, NEBL, NEDD8, NEFH, NEFM, NEGR1, NELL1, NETO1, NEURL2, NEXMIF, NFAM1, NFIB, NHSL3, NKAIN1, NKG7, NKRF, NLRC4, NLRP1, NLRP14, NLRP2, NLRP3, NMT1, NOTUM, NPAS1, NPAS4, NPHP3, NPL, NPNT, NPPC, NPY1R, NPY5R, NR0B1, NREP, NRG4, NRK, NRN1, NRROS, NTM, NTNG1, NTRK1, NTRK3, NTS, NTSR2, NUAK2, NUDT1, NUDT16, NUDT2, NUP205, NUP210, NUP88, NUPR1, NXPH1, NXPH2, NXPH3, NYAP1, NYAP2, OAS2, ODAD2, OLFML2B, OPN3, ORAI1, ORAI2, ORMDL3, OSGIN1, OST4, OTOA, OTOGL, OTUB2, OXLD1, OXSM, OXT, P2RX3, P2RX4, P2RY13, P2RY6, PADI2, PAM16, PAMR1, PAOX, PARP10, PARS2, PARVB, PATJ, PAX8, PCBP3, PCNX4, PCOLCE2, PCP4, PCP4L1, PCSK1N, PCSK4, PCYT1B, PDE3A, PDGFB, PDXK, PDZD7, PDZK1IP1, PDZRN4, PEDS1, PERP, PET100, PEX11G, PEX14, PFDN2, PFDN6, PFKFB3, PGBD5, PHACTR3, PI16, PIAS4, PIK3AP1, PIK3CD, PIK3R5, PILRA, PIN1, PIN4, PIPOX, PIWIL3, PJVK, PKD1L3, PKD2L2, PKHD1L1, PKIA, PKIB, PLA2G12B, PLA2G15, PLA2G1B, PLA2G4A, PLA2R1, PLAUR, PLB1, PLBD2, PLCB2, PLCB4, PLCXD3, PLD3, PLD4, PLIN2, PLIN5, PLP1, PLTP, PLXDC1, PLXNB3, PLXNC1, PML, PMVK, PNPLA2, PODXL2, POLD4, POLK, POLR2F, POLR2I, PON3, POPDC2, POSTN, POU2F2, PPDPF, PPEF2, PPFIA4, PPL, PPM1F, PPM1H, PPM1L, PPP1R37, PPP1R9B, PPP2R2C, PPP6R1, PRAM1, PRDM12, PRELID3A, PREX1, PRF1, PRKCQ, PRKG1, PRKX, PRLH, PRND, PRR3, PRR5L, PSAP, PSENEN, PSMB10, PSTPIP2, PTAFR, PTGER3, PTGES, PTGFR, PTPN22, PTPN6, PTPN7, PTPRCAP, PTPRE, PTPRN, PTPRT, PTX3, PURA, PUS7, PVALB, PVRIG, PWWP2B, PXDN, PYCARD, PYGM, QPCT, QSOX1, QTMAN, RAB11B, RAB13, RAB15, RAB20, RAB38, RAB39A, RAB42, RAB8A, RAC2, RALGAPA2, RALGPS2, RARRES1, RASAL3, RASD1, RASGRF2, RASGRP1, RASGRP4, RASSF2, RASSF3, RASSF4, RASSF9, RBM20, RBM47, RCSD1, REG4, RELN, RELT, RETN, RETREG1, RGMA, RGS1, RGS10, RGS18, RGS20, RGS22, RHOG, RHPN2, RIDA, RILP, RILPL1, RIN3, RNASE6, RNASEK, RNASET2, RNF17, RNF175, ROBO4, ROMO1, RPL18, RPL27, RPL28, RPL29, RPL31, RPL35, RPL36, RPL36A, RPL37, RPL37A, RPL38, RPL39, RPLP1, RPLP2, RPS14, RPS15, RPS15A, RPS19, RPS19BP1, RPS20, RPS21, RPS25, RPS26, RPS27, RPS27L, RPS28, RPS29, RPS6KA1, RPS9, RRP36, RTN4RL2, RUNX2, RXFP1, RXFP2, RXRG, RYR2, RYR3, S100A11, S100A12, S100A5, S100A8, SAA1, SAMD14, SAMHD1, SAMSN1, SASH3, SAT1, SBSPON, SC5D, SCAMP5, SCAND1, SCARA3, SCARA5, SCEL, SCG2, SCIN, SCN2B, SCN7A, SCPEP1, SDF2L1, SDS, SDSL, SEC61G, SEL1L3, SELL, SELPLG, SEMA3C, SEMA3D, SEMA4A, SEMA4C, SEMA7A, SERF1A, SERF2, SERINC2, SERINC4, SERPINA1, SERPINA5, SERPINF1, SERPINF2, SF3A2, SF3B5, SFRP5, SFTPB, SGPL1, SGSH, SH2D1B, SH3BGRL3, SH3BP1, SH3BP5, SH3GL2, SH3PXD2B, SH3TC1, SHH, SHISA2, SHTN1, SIGLEC15, SIPA1, SIRAL2, SIT1, SIVA1, SIX2, SLA, SLAMF6, SLAMF7, SLC11A1, SLC12A9, SLC13A5, SLC15A3, SLC16A11, SLC16A12, SLC16A3, SLC1A4, SLC1A7, SLC22A16, SLC25A10, SLC25A19, SLC26A2, SLC26A8, SLC27A6, SLC29A3, SLC2A5, SLC2A6, SLC2A9, SLC30A2, SLC31A2, SLC32A1, SLC35E3, SLC35F1, SLC37A2, SLC38A11, SLC38A12, SLC43A2, SLC43A3, SLC46A2, SLC49A3, SLC4A4, SLC5A11, SLC66A1, SLC68A1, SLC6A6, SLC7A2, SLC7A7, SLC9A1, SLC9A9, SLCO2B1, SLCO4C1, SLFN12L, SLIRP, SLIT3, SLPI, SMOC1, SMPDL3A, SMPDL3B, SNAP91, SNCG, SNIP1, SNN, SNRNP35, SNRPD2, SNRPE, SNX10, SNX12, SNX8, SOCS5, SOD3, SORBS1, SORCS1, SOX4, SOX5, SPC24, SPHK1, SPHK2, SPI1, SPINT1, SPMIP8, SPN, SPOCK1, SPOCK2, SPOPL, SPP1, SPPL2B, SPRY1, SPRY4, SPSB1, SPTLC3, SPTSSB, SQLE, SREK1IP1, SRPK3, SRR, SRRM4, SRSF12, SSR4, SST, SSUH2, ST14, ST18, ST6GAL1, ST6GAL2, ST6GALNAC4, ST8SIA2, ST8SIA4, STAB1, STAC, STAC2, STAR, STC2, STING1, STK10, STK11IP, STK31, STMN2, STMN4, STOX1, STRIP2, STX11, STXBP2, STXBP6, SULT1E1, SUSD1, SUSD4, SVEP1, SYCP3, SYDE2, SYK, SYNDIG1, SYNGR2, SYNM, TAC3, TAF15, TAF8, TAGAP, TARS3, TAX1BP3, TBCA, TBX2, TBX21, TBXAS1, TCFL5, TCIRG1, TCN1, TECPR1, TEKTL1, TEN1, TENM3, TENT5B, TEX11, TF, TFAP4, TFEC, TFF2, TFPI, TFPT, TFR2, TGFA, TGFBI, TGM1, TH, THAP12, THBS3, THEMIS2, THSD7B, TIGIT, TIMM17A, TIMM17B, TIMM8B, TIMP1, TIPE2, TIPE3, TK1, TLL1, TLR7, TLR8, TMA7, TMC6, TMC8, TMEM102, TMEM120B, TMEM132A, TMEM132B, TMEM134, TMEM140, TMEM144, TMEM150B, TMEM154, TMEM156, TMEM160, TMEM169, TMEM170A, TMEM190, TMEM205, TMEM229B, TMEM242, TMEM54, TMEM71, TMEM9, TMSB10, TMSB15B, TMSB4X, TMUB1, TNFRSF11A, TNFRSF1A, TNFRSF1B, TNFRSF6B, TNFSF13B, TNFSF8, TNNI2, TNRC6B, TNS4, TNXB, TOM1, TOMM7, TP53INP1, TP53INP2, TPGS1, TPP1, TRAPPC2L, TRAPPC5, TRAPPC6A, TRDN, TREM1, TREM2, TREX1, TRH, TRIL, TRIM10, TRIM36, TRIM55, TRIM59, TRMT61A, TRPM2, TRPM6, TRPV2, TSGA10IP, TSLIG3B, TSPAN2, TSPAN32, TSPAN33, TSPAN5, TSPO, TSR1, TTC21B, TTYH1, TUBA4A, TULP2, TWF2, TWSG1, TXLNB, TXN, TYROBP, UBA2, UBE2C, UBE2L6, UBE2N, UBL5, UCP2, UGDH, UGT8, ULBP3, UNC5CL, UNC79, UNC93B1, UPP1, UQCC2, UQCC5, UQCRH, URM1, UTP20, UXS1, VAMP8, VASH1, VAT1, VAV1, VEGFD, VGF, VGLL4, VIPR1, VIT, VMA21, VMP1, VNN1, VNN2, VPS37B, VPS37C, VPS37D, VSIG4, VSTM1, VWCE, WAS, WBP2, WDFY1, WDFY4, WDR83OS, WFIKKN2, WIF1, WIPF1, WNT10B, WNT11, WNT2B, WNT6, WRN, WWOX, XCL1, XCR1, XDH, XIRP1, XIRP2, XPNPEP2, YKT6, YPEL4, ZACN, ZAP70, ZBED11, ZBP1, ZBTB11, ZBTB12, ZBTB35, ZBTB7B, ZC3H4, ZDHHC12, ZDHHC18, ZDHHC3, ZFAND3, ZFP2, ZFP36, ZFP36L1, ZFP69, ZNF12, ZNF175, ZNF180, ZNF217, ZNF239, ZNF296, ZNF385A, ZNF404, ZNF41, ZNF428, ZNF446, ZNF583, ZNF606, ZNF667, ZNF683, ZNF710, ZNF713, ZNF764, ZNF787, ZNF84, ZNHIT1, ZP2, ZW10

Column: Table3.XLS-Dif_Gene_HanBBvsHanPP-Unnamed_14
Caption: Han BB vs. Dorset and the Han BB vs. Han ++ pairwise groups (Tables S1–**S3**)  Click here for additional data file
Genes (1627): A4GALT, AAMDC, AAMP, AASS, ABCB11, ABCB4, ABHD12, ABHD2, ABI3, ABRACL, ACAN, ACOD1, ACOT8, ACP5, ACRBP, ACSBG1, ACSL3, ACSL6, ACTC1, ACVR2A, ADA, ADA2, ADAD1, ADAM12, ADAM19, ADAM22, ADAM23, ADAM28, ADAMDEC1, ADAMTS14, ADAMTS19, ADAMTS20, ADAMTSL5, ADAP2, ADCY7, ADGRD1, ADGRE1, ADGRV1, ADIPOQ, ADIPOR2, ADM5, ADORA3, ADRA1A, AFF3, AGAP2, AGPAT3, AGTPBP1, AGTR2, AGTRAP, AIF1, AK8, AKAP5, AKAP6, AKNA, AKR1C3, ALDH3B1, ALKBH6, ALMS1, ALOX12B, ALOX5AP, ALPL, ALX1, AMBRA1, AMDHD2, AMIGO2, AMMECR1, AMN, AMPH, ANGPT2, ANGPTL1, ANGPTL4, ANKMY1, ANKRD1, ANKRD34A, ANKS4B, AOAH, AP1S1, AP2S1, APOBR, AQP11, AQP7, AQP8, AQP9, AR, ARF3, ARHGAP15, ARHGAP22, ARHGAP25, ARHGAP30, ARHGAP45, ARHGAP9, ARHGDIA, ARHGDIB, ARHGEF18, ARHGEF26, ARID5A, ARL11, ARL14EPL, ARL2, ARL4C, ARL4D, ARPC1B, ARPC3, ARRB1, ARSA, ASB9, ASGR1, ASGR2, ASIC1, ASIP, ASPA, ASPHD1, ASPN, ASRGL1, ASS1, ASZ1, ATF3, ATF7IP2, ATOX1, ATP13A2, ATP13A4, ATP5MC2, ATP5ME, ATP5MK, ATP5PF, ATP6V0B, ATP6V1B1, ATP6V1B2, ATP6V1F, AVPI1, B3GALT1, B3GNT7, B3GNT8, B4GALNT3, BAD, BAK1, BASP1, BATF, BATF3, BAX, BAZ1A, BBOX1, BCAS1, BCL11A, BCL2L11, BCL2L14, BCL2L15, BCL6B, BDH1, BEST1, BFSP1, BFSP2, BHLHE41, BHMT, BIN2, BLNK, BLOC1S1, BLVRB, BMF, BMP7, BMX, BOLA1, BOLA2B, BORCS8, BPI, BRAT1, BRF1, BST1, BTC, BTG4, BTK, C1QA, C1QB, C1QC, C1QTNF1, C2CD4A, C3AR1, C5AR1, C5AR2, CACFD1, CACNA1G, CACNA1S, CACNA2D3, CADM1, CADM4, CADPS, CALCOCO1, CALY, CAP2, CAPG, CAPN3, CAPN8, CARD9, CARF, CARHSP1, CARMIL1, CAV2, CBLN4, CBX1, CCBE1, CCDC102B, CCDC12, CCDC121, CCDC150, CCDC152, CCDC158, CCDC160, CCDC167, CCDC80, CCDC88B, CCL14, CCL17, CCL2, CCL23, CCL27, CCL4, CCL5, CCN5, CCR2, CCR3, CCR5, CCR7, CCT6A, CD14, CD180, CD1A, CD2, CD244, CD247, CD300A, CD300E, CD300LG, CD37, CD3D, CD52, CD53, CD6, CD68, CD7, CD74, CD79A, CD83, CD84, CDA, CDCA3, CDH13, CDH19, CDH6, CDH9, CDHR5, CDKL1, CDKN1A, CDKN1C, CDO1, CDON, CDSN, CDYL2, CEBPA, CEBPD, CELA1, CENPH, CEP76, CFD, CFL1, CGREF1, CH25H, CHAT, CHCHD10, CHCHD5, CHGB, CHL1, CHODL, CHP2, CHRDL1, CHRNA2, CHRNA6, CHST11, CHST9, CIDEA, CIITA, CITED1, CLCNKA, CLDN15, CLDND2, CLEC10A, CLEC11A, CLEC1B, CLEC2B, CLEC4A, CLEC4D, CLEC4E, CLEC5A, CLEC6A, CLEC7A, CLIP4, CLSTN2, CLU, CMIP, CMKLR1, CMKLR2, CMTM3, CNDP2, CNGA3, CNKSR2, CNMD, CNR1, CNST, CNTN1, CNTNAP4, COCH, COL11A2, COL28A1, COL4A1, COL4A2, COL6A5, COL6A6, COL8A2, COMMD9, CORIN, CORO1A, CORO1B, CORO7, COTL1, COXFA4, CPA3, CPM, CPNE4, CPPED1, CR2, CRABP1, CRABP2, CRB2, CREB3L3, CREG1, CRISP2, CRISPLD1, CRLF1, CRY1, CRYAB, CRYBB1, CRYM, CSDC2, CSF1R, CSF2RA, CSF2RB, CSF3R, CSK, CST6, CSTB, CTHRC1, CTNNAL1, CTNNBIP1, CTRB1, CTSA, CTSB, CTSC, CTSH, CTSS, CTSW, CXCL11, CXCL13, CXCL8, CXCL9, CXCR3, CXCR4, CYB561, CYBB, CYP11A1, CYSTM1, CYTH1, CYTH4, CYTIP, CYTL1, DAPP1, DAZL, DBT, DCAKD, DCDC1, DCHS2, DCLK2, DCSTAMP, DDA1, DENND1C, DENND2D, DEPDC7, DGKG, DGKI, DGKK, DHRS9, DHX34, DIO3, DKKL1, DMRT2, DNAH3, DNAJB5, DNAJC6, DNAL4, DNASE1, DNASE2, DOCK2, DOK2, DOK3, DPCD, DPEP1, DPM2, DPM3, DRC11, DSC2, DSE, DSEL, DSG2, DTX4, DUSP2, DUSP4, DYNC2I2, DYNLRB1, DYNLRB2, DYRK1B, DZANK1, E2F6, EAF1, EBF2, EBI3, ECEL1, ECM1, ECM2, EDIL3, EDNRA, EFEMP1, EFHC2, EFHD1, EFHD2, EFR3B, EGFL7, EGFL8, EGLN3, EGR1, EHBP1, EHD4, EIF4EBP1, ELAPOR1, ELF5, ELFN2, ELOVL5, EMC10, EMID1, EML1, EMX2, ENAM, ENDOD1, ENKUR, ENO4, ENSA, ENTPD1, ENTREP1, EPHA3, EPN1, EPOR, EPPK1, EPSTI1, EQTN, ERAP1, ERBB3, ERBB4, ERF, ERI2, ERICH6, ERLIN1, ESR1, ESRP1, ESRRA, ESRRG, ESS2, ETFB, ETV3, EVI2A, EVI2B, EYA4, F13A1, F2RL2, F5, FABP4, FABP5, FABP7, FADD, FADS3, FADS6, FAM110D, FAM169A, FAM171A2, FAM180B, FAM184A, FAM20A, FAM216B, FAM221B, FAM43B, FAM47E, FAM78A, FAT3, FATE1, FAU, FBN1, FBP1, FBXL19, FBXW10, FCER1A, FCER1G, FCER2, FCGR1A, FCGR2B, FCGR3A, FCGRT, FCRL1, FCRLA, FCRLB, FECH, FERMT2, FERMT3, FES, FGD2, FGD3, FGF1, FGF22, FGF7, FGL1, FGR, FHL5, FKBP5, FLT3, FLVCR2, FMN1, FMNL1, FMO2, FMOD, FOLR2, FOXO4, FOXO6, FOXRED2, FRG1, FRMD6, FRMD7, FRRS1L, FRY, FSCN1, FSTL5, FTH1, FTL, FTMT, FURIN, FXYD5, FYB1, FZD5, GAB1, GABRB1, GALNT6, GAPT, GARIN1B, GCG, GCNT7, GGN, GGT5, GID4, GIMAP6, GIPC1, GJA4, GJB7, GLA, GLI1, GLP1R, GLRB, GLRX, GM2A, GMFG, GMIP, GNA14, GNA15, GNB5, GNGT1, GOPC, GPC1, GPN1, GPNMB, GPR132, GPR139, GPR18, GPR20, GPR22, GPR35, GPR65, GPR84, GPRC5A, GPRIN3, GPSM2, GPX1, GRAP, GREB1, GREM1, GRIA4, GRID1, GRIK2, GRIN2D, GRIP2, GRM8, GRN, GSDMD, GSTA1, GSTO2, GTSE1, GZMM, HAAO, HAVCR2, HCFC2, HCK, HCLS1, HCN1, HCN3, HCST, HDC, HEATR3, HEBP1, HECW2, HEPACAM, HEY1, HHIPL1, HIGD1B, HIGD2A, HINT2, HIPK2, HIPK3, HK2, HK3, HMCN2, HMGA1, HMGB3, HMGCR, HMGN5, HMOX1, HMOX2, HOXA4, HOXA5, HOXB5, HOXB6, HOXC4, HOXD10, HOXD11, HP, HPCA, HPGD, HPS6, HSD17B14, HSF4, HSF5, HSPA12A, HSPA4, HSPA6, HSPB8, HSPH1, HTRA1, HTRA3, IBSP, ICAM3, ICOSLG, IDI1, IDUA, IER5L, IFI30, IFI44, IFI6, IGF1, IGFBP1, IGLON5, IGSF10, IGSF6, IGSF9B, IHH, IKZF1, IL10, IL10RA, IL13RA2, IL17RA, IL17RB, IL1R2, IL1RN, IL2RG, IL6R, INHA, INO80E, INSIG1, INTS2, INTS6L, IRF5, IRF8, IRGQ, IRX3, ISL1, ISLR2, ITGA11, ITGA2, ITGA8, ITGAL, ITGAM, ITGAX, ITGB2, ITGB7, ITGBL1, ITLN2, ITPR1, IZUMO1, JAKMIP2, JAM2, JAML, JOSD2, JPH1, JPT1, JUNB, KANK1, KANK4, KBTBD6, KCNA2, KCNA5, KCNAB1, KCNAB2, KCND3, KCNE3, KCNJ14, KCNK12, KCNMA1, KCNQ1, KCNS2, KCNS3, KCNT1, KCTD10, KCTD12, KCTD17, KERA, KIAA0753, KIAA1755, KIF21B, KIRREL2, KLF13, KLF4, KLHL6, KLK7, KLRC2, KMO, KNG1, KRTCAP2, KRTDAP, KYNU, L1CAM, LAMA1, LAMA4, LAMC3, LAMP3, LAMP5, LAMTOR2, LAPTM4A, LAPTM5, LAT2, LBH, LCAT, LCN2, LCP1, LCP2, LDB3, LENG1, LEPR, LGALS3, LGALS9, LGI1, LGI4, LGMN, LHCGR, LHX6, LILRA6, LIMD2, LIPA, LIPG, LIPI, LIX1, LMTK3, LPAR5, LPCAT1, LPL, LPP, LRG1, LRRC25, LRRC34, LRRC36, LRRC3B, LRRC75A, LSM3, LSM7, LSP1, LST1, LXN, LY75, LY86, LY96, LYL1, LYN, LYNX1, LYPLA2, LYZ, LZTS1, MACC1, MACROD2, MAL2, MANEAL, MAP1LC3A, MAP2K7, MAP3K11, MAP4K1, MAP7, MAP9, MAS1, MASP2, MAT1A, MATN4, MBNL3, MC4R, MCRIP1, MCUB, MDGA1, MDGA2, MDK, MED25, MEDAG, MEGF10, MEOX1, MEOX2, MEPE, METTL24, MEX3A, MFAP5, MFSD12, MFSD2A, MGST1, MIA, MICOS10, MIDN, MILR1, MIS18A, MKX, MLIP, MMP11, MMP13, MMP14, MMP15, MMP9, MMRN1, MOCOS, MOXD1, MPC2, MPEG1, MPP7, MPST, MPV17L2, MPZ, MRC1, MREG, MRO, MRPL41, MRPL52, MRPL54, MRPS11, MRPS17, MRPS18A, MRTO4, MS4A7, MSLN, MSMB, MSR1, MSS51, MT-ATP8, MT-CO2, MT-CO3, MT-CYB, MT-ND3, MT-ND4L, MT1A, MT2A, MTHFD1L, MTMR7, MUC13, MUC6, MUSK, MUSTN1, MYB, MYBPC1, MYBPC2, MYH7B, MYLIP, MYO15A, MYO1F, MYO1G, MYRIP, NAA38, NAAA, NAALADL2, NABP1, NAIP, NALCN, NAPEPLD, NAPSA, NBEA, NBL1, NCF1, NCF2, NCF4, NCKAP1, NCKAP1L, NDST4, NDUFA13, NDUFA2, NDUFA3, NDUFA6, NDUFA7, NDUFB1, NDUFB11, NDUFB2, NDUFB3, NDUFB4, NDUFB7, NDUFS8, NEBL, NEDD8, NEFH, NEFM, NEGR1, NELL1, NETO1, NEURL2, NEXMIF, NFAM1, NFIB, NHSL3, NKAIN1, NKG7, NKRF, NLRC4, NLRP1, NLRP14, NLRP2, NLRP3, NMT1, NOTUM, NPAS1, NPAS4, NPHP3, NPL, NPNT, NPPC, NPY1R, NPY5R, NR0B1, NREP, NRG4, NRK, NRN1, NRROS, NTM, NTNG1, NTRK1, NTRK3, NTS, NTSR2, NUAK2, NUDT1, NUDT16, NUDT2, NUP205, NUP210, NUP88, NUPR1, NXPH1, NXPH2, NXPH3, NYAP1, NYAP2, OAS2, ODAD2, OLFML2B, OPN3, ORAI1, ORAI2, ORMDL3, OSGIN1, OST4, OTOA, OTOGL, OTUB2, OXLD1, OXSM, OXT, P2RX3, P2RX4, P2RY13, P2RY6, PADI2, PAM16, PAMR1, PAOX, PARP10, PARS2, PARVB, PATJ, PAX8, PCBP3, PCNX4, PCOLCE2, PCP4, PCP4L1, PCSK1N, PCSK4, PCYT1B, PDE3A, PDGFB, PDXK, PDZD7, PDZK1IP1, PDZRN4, PEDS1, PERP, PET100, PEX11G, PEX14, PFDN2, PFDN6, PFKFB3, PGBD5, PHACTR3, PI16, PIAS4, PIK3AP1, PIK3CD, PIK3R5, PILRA, PIN1, PIN4, PIPOX, PIWIL3, PJVK, PKD1L3, PKD2L2, PKHD1L1, PKIA, PKIB, PLA2G12B, PLA2G15, PLA2G1B, PLA2G4A, PLA2R1, PLAUR, PLB1, PLBD2, PLCB2, PLCB4, PLCXD3, PLD3, PLD4, PLIN2, PLIN5, PLP1, PLTP, PLXDC1, PLXNB3, PLXNC1, PML, PMVK, PNPLA2, PODXL2, POLD4, POLK, POLR2F, POLR2I, PON3, POPDC2, POSTN, POU2F2, PPDPF, PPEF2, PPFIA4, PPL, PPM1F, PPM1H, PPM1L, PPP1R37, PPP1R9B, PPP2R2C, PPP6R1, PRAM1, PRDM12, PRELID3A, PREX1, PRF1, PRKCQ, PRKG1, PRKX, PRLH, PRND, PRR3, PRR5L, PSAP, PSENEN, PSMB10, PSTPIP2, PTAFR, PTGER3, PTGES, PTGFR, PTPN22, PTPN6, PTPN7, PTPRCAP, PTPRE, PTPRN, PTPRT, PTX3, PURA, PUS7, PVALB, PVRIG, PWWP2B, PXDN, PYCARD, PYGM, QPCT, QSOX1, QTMAN, RAB11B, RAB13, RAB15, RAB20, RAB38, RAB39A, RAB42, RAB8A, RAC2, RALGAPA2, RALGPS2, RARRES1, RASAL3, RASD1, RASGRF2, RASGRP1, RASGRP4, RASSF2, RASSF3, RASSF4, RASSF9, RBM20, RBM47, RCSD1, REG4, RELN, RELT, RETN, RETREG1, RGMA, RGS1, RGS10, RGS18, RGS20, RGS22, RHOG, RHPN2, RIDA, RILP, RILPL1, RIN3, RNASE6, RNASEK, RNASET2, RNF17, RNF175, ROBO4, ROMO1, RPL18, RPL27, RPL28, RPL29, RPL31, RPL35, RPL36, RPL36A, RPL37, RPL37A, RPL38, RPL39, RPLP1, RPLP2, RPS14, RPS15, RPS15A, RPS19, RPS19BP1, RPS20, RPS21, RPS25, RPS26, RPS27, RPS27L, RPS28, RPS29, RPS6KA1, RPS9, RRP36, RTN4RL2, RUNX2, RXFP1, RXFP2, RXRG, RYR2, RYR3, S100A11, S100A12, S100A5, S100A8, SAA1, SAMD14, SAMHD1, SAMSN1, SASH3, SAT1, SBSPON, SC5D, SCAMP5, SCAND1, SCARA3, SCARA5, SCEL, SCG2, SCIN, SCN2B, SCN7A, SCPEP1, SDF2L1, SDS, SDSL, SEC61G, SEL1L3, SELL, SELPLG, SEMA3C, SEMA3D, SEMA4A, SEMA4C, SEMA7A, SERF1A, SERF2, SERINC2, SERINC4, SERPINA1, SERPINA5, SERPINF1, SERPINF2, SF3A2, SF3B5, SFRP5, SFTPB, SGPL1, SGSH, SH2D1B, SH3BGRL3, SH3BP1, SH3BP5, SH3GL2, SH3PXD2B, SH3TC1, SHH, SHISA2, SHTN1, SIGLEC15, SIPA1, SIRAL2, SIT1, SIVA1, SIX2, SLA, SLAMF6, SLAMF7, SLC11A1, SLC12A9, SLC13A5, SLC15A3, SLC16A11, SLC16A12, SLC16A3, SLC1A4, SLC1A7, SLC22A16, SLC25A10, SLC25A19, SLC26A2, SLC26A8, SLC27A6, SLC29A3, SLC2A5, SLC2A6, SLC2A9, SLC30A2, SLC31A2, SLC32A1, SLC35E3, SLC35F1, SLC37A2, SLC38A11, SLC38A12, SLC43A2, SLC43A3, SLC46A2, SLC49A3, SLC4A4, SLC5A11, SLC66A1, SLC68A1, SLC6A6, SLC7A2, SLC7A7, SLC9A1, SLC9A9, SLCO2B1, SLCO4C1, SLFN12L, SLIRP, SLIT3, SLPI, SMOC1, SMPDL3A, SMPDL3B, SNAP91, SNCG, SNIP1, SNN, SNRNP35, SNRPD2, SNRPE, SNX10, SNX12, SNX8, SOCS5, SOD3, SORBS1, SORCS1, SOX4, SOX5, SPC24, SPHK1, SPHK2, SPI1, SPINT1, SPMIP8, SPN, SPOCK1, SPOCK2, SPOPL, SPP1, SPPL2B, SPRY1, SPRY4, SPSB1, SPTLC3, SPTSSB, SQLE, SREK1IP1, SRPK3, SRR, SRRM4, SRSF12, SSR4, SST, SSUH2, ST14, ST18, ST6GAL1, ST6GAL2, ST6GALNAC4, ST8SIA2, ST8SIA4, STAB1, STAC, STAC2, STAR, STC2, STING1, STK10, STK11IP, STK31, STMN2, STMN4, STOX1, STRIP2, STX11, STXBP2, STXBP6, SULT1E1, SUSD1, SUSD4, SVEP1, SYCP3, SYDE2, SYK, SYNDIG1, SYNGR2, SYNM, TAC3, TAF15, TAF8, TAGAP, TARS3, TAX1BP3, TBCA, TBX2, TBX21, TBXAS1, TCFL5, TCIRG1, TCN1, TECPR1, TEKTL1, TEN1, TENM3, TENT5B, TEX11, TF, TFAP4, TFEC, TFF2, TFPI, TFPT, TFR2, TGFBI, TGM1, TH, THAP12, THBS3, THEMIS2, THSD7B, TIGIT, TIMM17A, TIMM17B, TIMM8B, TIMP1, TIPE2, TIPE3, TK1, TLL1, TLR7, TLR8, TMA7, TMC6, TMC8, TMEM102, TMEM120B, TMEM132A, TMEM132B, TMEM134, TMEM140, TMEM144, TMEM150B, TMEM154, TMEM156, TMEM160, TMEM169, TMEM170A, TMEM190, TMEM205, TMEM229B, TMEM242, TMEM54, TMEM71, TMEM9, TMSB10, TMSB15B, TMSB4X, TMUB1, TNFRSF11A, TNFRSF1A, TNFRSF1B, TNFRSF6B, TNFSF13B, TNFSF8, TNNI2, TNRC6B, TNS4, TNXB, TOM1, TOMM7, TP53INP1, TP53INP2, TPGS1, TPP1, TRAPPC2L, TRAPPC5, TRAPPC6A, TRDN, TREM1, TREM2, TREX1, TRH, TRIL, TRIM10, TRIM36, TRIM55, TRIM59, TRMT61A, TRPM2, TRPM6, TRPV2, TSGA10IP, TSLIG3B, TSPAN2, TSPAN32, TSPAN33, TSPAN5, TSPO, TSR1, TTC21B, TTYH1, TUBA4A, TULP2, TWF2, TWSG1, TXLNB, TXN, TYROBP, UBA2, UBE2C, UBE2L6, UBE2N, UBL5, UCP2, UGDH, UGT8, ULBP3, UNC5CL, UNC79, UNC93B1, UPP1, UQCC2, UQCC5, UQCRH, URM1, UTP20, UXS1, VAMP8, VASH1, VAT1, VAV1, VEGFD, VGF, VGLL4, VIPR1, VIT, VMA21, VMP1, VNN1, VNN2, VPS37B, VPS37C, VPS37D, VSIG4, VSTM1, VWCE, WAS, WBP2, WDFY1, WDFY4, WDR83OS, WFIKKN2, WIF1, WIPF1, WNT10B, WNT11, WNT2B, WNT6, WRN, WWOX, XCL1, XCR1, XDH, XIRP1, XIRP2, XPNPEP2, YKT6, YPEL4, ZACN, ZAP70, ZBED11, ZBP1, ZBTB11, ZBTB12, ZBTB35, ZBTB7B, ZC3H4, ZDHHC12, ZDHHC18, ZDHHC3, ZFAND3, ZFP2, ZFP36, ZFP36L1, ZFP69, ZNF12, ZNF175, ZNF180, ZNF217, ZNF239, ZNF296, ZNF385A, ZNF404, ZNF41, ZNF428, ZNF446, ZNF583, ZNF606, ZNF667, ZNF683, ZNF710, ZNF713, ZNF764, ZNF787, ZNF84, ZNHIT1, ZP2, ZW10
